Paper: PMC12851539
Source: Rummagene, which extracts columns of genes from supplementary tables. Genes are given as human symbols even where the study used another organism, and not in the table's order.

Column: Table1.xlsx-Supplementary_Table_1-Apoptosis; Table1.xlsx-Supplementary_Table_1-All_1016_Remove_duplication
Genes (568): AATF ABL1 ACAA2 ACKR3 ACVR1 ACVR1B ADORA1 AEN AGT AGTR2 AIFM1 AKT1 ANXA6 APAF1 APPL1 AR ARHGEF2 ARL6IP5 ARMC10 ARRB2 ASAH2 ATF3 ATF4 ATM ATP2A1 ATP2A3 ATP5IF1 AVP BAD BAG3 BAG5 BAG6 BAK1 BAX BBC3 BCAP31 BCL10 BCL2 BCL2A1 BCL2L1 BCL2L10 BCL2L11 BCL2L12 BCL2L14 BCL2L2 BCL3 BCLAF1 BDKRB2 BDNF BECN1 BID BIK BIRC6 BLOC1S2 BMF BMP4 BMP5 BMPR1B BNIP3 BNIP3L BOK BRCA1 BRCA2 BRSK2 BTK CAAP1 CASP1 CASP10 CASP12 CASP2 CASP3 CASP4 CASP5 CASP8 CASP8AP2 CASP9 CAV1 CCAR2 CCK CD14 CD24 CD27 CD28 CD38 CD3E CD44 CD5 CD70 CD74 CDIP1 CDKN1A CDKN2D CEBPB CFLAR CHAC1 CHCHD10 CHEK2 CIB1 CIDEB CLU COA8 COL2A1 CRADD CREB3 CREB3L1 CRH CRIP1 CSF2 CSNK2A1 CSNK2A2 CTH CTNNA1 CTSC CTTN CUL1 CUL2 CUL3 CUL4A CUL5 CX3CL1 CX3CR1 CXCL12 CYLD CYP1B1 DAB2IP DAP DAP3 DAPK1 DAPK2 DAPK3 DAPL1 DAXX DBH DCC DDIAS DDIT3 DDIT4 DDX3X DDX47 DDX5 DEDD DEDD2 DELE1 DEPTOR DIABLO DIDO1 DNAJA1 DNAJC10 DNM1L DPF2 DYRK2 E2F1 E2F2 EDA2R EIF2AK3 ELL3 ENO1 EP300 EPHA2 EPO ERBB3 ERCC6 ERN1 ERN2 ERO1A ERP29 EYA1 EYA2 EYA3 EYA4 FADD FAF1 FAIM FAIM2 FAM162A FAS FASLG FASTK FBH1 FBXW7 FEM1B FGA FGB FGF10 FGFR1 FGFR3 FGG FHIT FIGNL1 FIS1 FNIP2 FSTL1 FXN FYN FZD9 G0S2 GABARAP GATA1 GATA4 GCLM GDNF GFRAL GGCT GHITM GNAI2 GNAI3 GPER1 GPX1 GRINA GSDME GSK3A GSK3B GSKIP GSTP1 GZMB HDAC1 HERPUD1 HGF HIC1 HIF1A HINT1 HIP1 HIP1R HIPK1 HIPK2 HMGB2 HMOX1 HNRNPK HRAS HRK HSPA1A HSPA1B HSPB1 HTRA2 HTT HYAL2 HYOU1 ICAM1 IFI16 IFI27 IFI27L1 IFI27L2 IFI6 IFNB1 IFNG IGF1 IKBKE IL12A IL19 IL1A IL1B IL2 IL20RA IL33 IL4 IL6R IL7 INCA1 ING2 ING5 INHBA INHBB INS ITGA6 ITGAM ITGAV ITM2C ITPR1 ITPRIP IVNS1ABP JAK2 JMY JUN KDM1A KITLG KRT18 KRT8 LCK LGALS12 LGALS3 LRRK2 LTBR LY96 MADD MAEL MAGEA3 MAP2K5 MAP3K5 MAPK7 MAPK8 MAPK8IP1 MAPK8IP2 MAPK9 MARCHF7 MAZ MCL1 MDM2 MELK MFF MIF MKNK2 MLH1 MLLT11 MMP9 MNT MOAP1 MPV17L MSH2 MSH6 MSX1 MUC1 MUL1 MYBBP1A NACC2 NANOS3 NBN NCK1 NCK2 NDUFA13 NDUFS3 NFATC4 NFE2L2 NGF NGFR NHERF1 NKX3-1 NLE1 NME5 NMT1 NOC2L NOG NOL3 NONO NOS3 NOX1 NR4A2 NUPR1 OPA1 P2RX4 P2RX7 P4HB PAK2 PAK5 PARK7 PARP1 PARP2 PAWR PCGF2 PDCD10 PDCD5 PDCD6 PDIA3 PDK1 PDK2 PDPK1 PDX1 PEA15 PELI3 PERP PF4 PHIP PHLDA3 PIAS4 PIDD1 PIH1D1 PIK3R1 PINK1 PLAGL2 PLAUR PLEKHF1 PLSCR3 PMAIP1 PML POLB POU4F1 POU4F2 PPARD PPIA PPIF PPM1F PPP1CA PPP1R13B PPP1R15A PPP2R1B PPP3CC PPP3R1 PRDX2 PRELID1 PRKCA PRKCD PRKDC PRKN PRKRA PRODH PSEN1 PSMD10 PSME3 PTEN PTGIS PTH PTPMT1 PTPN1 PTPN2 PTPRC PTTG1IP PYCARD QARS1 RACK1 RAF1 RB1 RB1CC1 RBCK1 RELA RET RFFL RHOT1 RHOT2 RIPK1 RIPK3 RNF183 RNF186 RNF34 RNF41 RPL11 RPL26 RPS27L RPS3 RPS6KB1 RPS7 RRP8 RTKN2 RTL10 S100A8 S100A9 SCG2 SCN2A SCRT2 SELENOK SELENOS SENP1 SEPTIN4 SERINC3 SERPINE1 SFN SFPQ SFRP1 SFRP2 SGMS1 SGPL1 SGPP1 SH3RF1 SHH SHISA5 SIAH1 SIAH2 SIRT1 SIVA1 SKIL SLC25A5 SLC35F6 SMAD3 SNAI1 SNAI2 SNW1 SOD1 SOD2 SORT1 SP100 SRC SRPX SST SSTR3 STK11 STK24 STK25 STK3 STK4 STRADB STX4 STYXL1 SYVN1 TAF9 TAF9B TCF7L2 TERT TFDP1 TFDP2 TFPT TGFB1 TGFB2 TGFBR1 THBS1 TICAM1 TICAM2 TIMM50 TIMP3 TLR3 TLR4 TM2D1 TMBIM1 TMBIM6 TMC8 TMEM102 TMEM109 TMEM117 TMEM14A TMEM161A TNF TNFAIP3 TNFRSF10A TNFRSF10B TNFRSF10C TNFRSF12A TNFRSF1A TNFRSF1B TNFRSF25 TNFSF10 TNFSF12 TOPORS TP53 TP53BP2 TP63 TP73 TPD52L1 TPT1 TRADD TRAF1 TRAF2 TRAF7 TRAP1 TRIAP1 TRIB3 TRIM32 TRIM39 TXNDC12 TYROBP UACA UBB UBE2K UBE4B UBQLN1 UMOD UNC5B URI1 USP28 USP47 VDAC2 VNN1 WDR35 WNT4 WWOX XBP1 YAP1 YBX3 YWHAB YWHAE YWHAG YWHAH YWHAQ YWHAZ ZC3HC1 ZDHHC3 ZMYND11 ZNF205 ZNF385A ZNF385B ZNF622 ZSWIM2

Column: Table1.xlsx-Supplementary_Table_1-Ferroptosis
Genes (87): ABCC1 ACACA ACO1 ACSF2 ACSL1 ACSL3 ACSL4 ACSL5 ACSL6 AIFM2 AKR1C1 AKR1C2 AKR1C3 ALOX12 ALOX15 ALOX5 ATG5 ATG7 ATP5MC3 BACH1 CARS1 CBS CD44 CHAC1 CISD1 CP CRYAB CS CYBB DPP4 EMC2 FADS2 FANCD2 FDFT1 FTH1 FTL FTMT G6PD GCLC GCLM GLS2 GOT1 GPX4 GSS HMGCR HMOX1 HSBP1 HSPB1 IREB2 KEAP1 LPCAT3 MAP1LC3A MAP1LC3B MAP1LC3C MT1G NCOA4 NFE2L2 NFS1 NOX1 NQO1 OTUB1 PCBP1 PCBP2 PEBP1 PGD PHKG2 PRNP PROM2 PTGS2 RPL8 SAT1 SAT2 SLC11A2 SLC1A5 SLC39A14 SLC39A8 SLC3A2 SLC40A1 SLC7A11 SQLE STEAP3 TF TFRC TP53 VDAC2 VDAC3 ZEB1

Column: Table1.xlsx-Supplementary_Table_1-Autophagy
Genes (365): ABL1 ABL2 ACER2 ADRA1A ADRB2 AKT1 AMBRA1 ATF6 ATG101 ATG13 ATG14 ATG2A ATG2B ATG5 ATG7 ATM ATP13A2 ATP6V0A1 ATP6V0A2 ATP6V0B ATP6V0C ATP6V0D1 ATP6V0D2 ATP6V0E1 ATP6V0E2 ATP6V1A ATP6V1B1 ATP6V1B2 ATP6V1C1 ATP6V1C2 ATP6V1D ATP6V1E1 ATP6V1E2 ATP6V1G1 ATP6V1G2 ATP6V1H AUP1 BAD BAG3 BCL2 BCL2L11 BECN1 BMF BNIP3 BNIP3L BOK C9orf72 CALCOCO2 CAMKK2 CAPN1 CAPNS1 CASP1 CASP3 CDC37 CDK5 CDK5R1 CHMP4A CHMP4B CISD2 CLEC16A CLN3 CLU CPTP CSNK2A2 CTSA CTTN DAP DAPK1 DAPK2 DAPK3 DAPL1 DCN DDIT3 DDRGK1 DEPDC5 DEPP1 DHRSX DNM1L DRAM1 DRAM2 EEF1A1 EEF1A2 EIF2AK4 EIF4G1 EIF4G2 ELAPOR1 EP300 EPM2A ERCC4 ERN1 EXOC1 EXOC4 EXOC7 EXOC8 FBXL2 FBXO7 FBXW7 FEZ1 FEZ2 FLCN FOXK1 FOXK2 FOXO1 FOXO3 FTH1 FTL FYCO1 FZD5 GAPDH GATA4 GBA1 GFAP GNAI3 GOLGA2 GPR137 GPR137B GPSM1 GSK3A GSK3B HAX1 HDAC6 HERC1 HGF HIF1A HMGB1 HMOX1 HSP90AA1 HSPA8 HSPB1 HSPB8 HTR2B HTRA2 HTT HUWE1 IFI16 IFNG IKBKG IL10 IL10RA IL4 IRGM ITPR1 KAT5 KAT8 KDM4A KDR KEAP1 KIF25 KLHL22 KLHL3 LACRT LAMP1 LAMP2 LAMP3 LAMTOR1 LAMTOR2 LAMTOR3 LAMTOR4 LAMTOR5 LARP1 LEP LEPR LGALS8 LRRK2 LRSAM1 LZTS1 MAP1LC3A MAP1LC3B MAP1LC3C MAP3K7 MAPK15 MAPK3 MAPK8 MAPT MCL1 MEFV MET MFN2 MFSD8 MID2 MLST8 MT3 MTCL1 MTCL2 MTCL3 MTDH MTM1 MTMR3 MTMR4 MTMR8 MTMR9 MTOR NCOA4 NEDD4 NLRP6 NOD1 NOD2 NPC1 NPRL2 NRBP2 NUPR1 OPTN ORMDL3 OSBPL7 PAFAH1B2 PARK7 PHB2 PHF23 PIK3C2A PIK3C3 PIK3CA PIK3CB PIK3R2 PIM2 PINK1 PIP4K2A PIP4K2B PIP4K2C PJVK PLEKHF1 PLK2 PLK3 POLDIP2 PRKAA1 PRKAA2 PRKAB1 PRKAB2 PRKACA PRKAG1 PRKAG2 PRKAG3 PRKD1 PRKN PSAP PTPN22 PYCARD QSOX1 RAB39B RAB3GAP1 RAB3GAP2 RAB7A RAB8A RALB RASIP1 RB1CC1 RETREG1 RETREG3 RHEB RIPK2 RMC1 RNF152 RNF41 RNF5 ROCK1 RPTOR RRAGA RRAGB RRAGC RRAGD RUBCN RUFY4 SCFD1 SCOC SEC22B SESN1 SESN2 SESN3 SH3BP4 SH3GLB1 SIRT1 SIRT2 SLC38A9 SMCR8 SMG1 SNCA SNRNP70 SNX32 SNX5 SNX6 SPTLC1 SPTLC2 SQSTM1 SREBF1 SREBF2 STAT3 STBD1 STING1 STK11 STUB1 SUPT5H SVIP SYNPO2 TAB2 TAB3 TBC1D14 TBC1D25 TBK1 TEX264 TFEB TICAM1 TIGAR TLK2 TMEM150A TMEM150B TMEM150C TMEM39A TMEM39B TMEM59 TOMM7 TP53 TP53INP1 TP53INP2 TPCN1 TPCN2 TREM2 TRIB3 TRIM13 TRIM14 TRIM21 TRIM22 TRIM27 TRIM34 TRIM38 TRIM5 TRIM6 TRIM65 TRIM68 TRIM8 TRIML1 TRIML2 TSC1 TSC2 TSPO UBA5 UBQLN1 UBQLN2 UBQLN4 UCHL1 UFC1 UFL1 UFM1 ULK1 USP10 USP13 USP30 USP33 USP36 UVRAG VDAC1 VPS13C VPS13D VPS26A VPS26B VPS35 WAC WASHC1 WDFY3 WDR24 WDR41 WDR6 WDR81 WIPI2 ZC3H12A ZKSCAN3 ZMPSTE24

Column: Table1.xlsx-Supplementary_Table_1-Necroptosis
Genes (94): AIFM1 ALOX15 BAX BCL2 BID BIRC2 BIRC3 CAMK2B CAPN1 CAPN2 CASP1 CASP8 CFLAR CHMP1A CHMP2A CHMP2B CHMP4A CHMP4B CHMP4C CHMP5 CHMP6 CHMP7 CYBB CYLD DNM1L EIF2AK2 FADD FAF1 FAS FASLG FTH1 FTL GLUD1 GLUD2 HMGB1 HSP90AA1 IFNAR1 IFNAR2 IFNB1 IFNG IFNGR1 IFNGR2 IL1A IL1B IL33 IRF9 JAK1 JAK2 JAK3 MAPK8 MLKL NLRP3 PARP1 PGAM5 PLA2G4A PPIA PPID PYCARD RBCK1 RIPK1 RIPK3 RNF31 SHARPIN SMPD1 SPATA2 SQSTM1 STAT1 STAT2 STAT3 STAT4 STAT5A STAT5B STAT6 TICAM1 TLR3 TLR4 TNF TNFAIP3 TNFRSF10A TNFRSF10B TNFRSF1A TNFSF10 TRADD TRAF2 TRAF5 TRPM7 TYK2 USP21 VDAC1 VDAC2 VDAC3 VPS4A XIAP ZBP1

Column: Table1.xlsx-Supplementary_Table_2-Gene
Genes (230): ADAM15 ADAMTS15 ADAMTS2 AEBP1 AGAP5 AHSP AKT1 ALAS2 ALOX5 ALOX5AP ANPEP APOA1 AQP4 ARRB2 ASB14 ASPN ATP1A1 ATP2A2 BAD BCL11A BCL6 BCO2 BGN BMP6 BUB1B C1orf105 C1orf162 CA1 CA3 CASP3 CCL2 CCL4 CCL5 CCN2 CCR7 CD163 CD19 CD200 CD38 CD69 CDH1 CDKN1B CFH CFTR CHRDL1 CKM CNN1 COL14A1 COL1A1 CORIN CUL4A CXCL10 CXCL12 CXCR2 CXCR4 CYFIP1 CYP27A1 DCP2 DDX3Y DICER1 DLAT DLG1 DLST DYNLL1 ECT2 EGFR EGR1 EGR2 EIF1AY EIF4EBP1 ERBB4 ERCC8 ESR1 FAP FCGR3A FCGR3B FKBP5 FLNA FMOD FOS FOSB FPR1 FPR2 FRZB GAPDH GATA2 GNMT GRIN2A HBA2 HBB HBD HBM HIF1A HLTF HSDL2 HSF1 HSP90AA1 HSP90AB1 HSPA1B HSPA2 HSPG2 HTRA1 IFIT2 IFIT3 IFITM2 IFNG IGF2R IL10 IL17A IL1B IL2 IL7R IRF9 ITGA2B ITPK1 JAK1 JAK2 KAT2B KCNJ8 KCNN3 KDM5D KIT KLHL3 LARP1 LCK LCN10 LRRC7 LTBP2 LUM LYVE1 MAP2K1 MAPK14 MAPK3 MAVS MEIS2 MFAP4 MME MMP1 MMP7 MPP3 MRC2 MTSS1 MXRA5 MYC MYH6 MYH9 NDUFA13 NDUFB6 NEDD8 NKX2-5 NPPA NPPB NPR3 NRG1 NSG1 NT5E NUDT16 NUDT4 OAS1 OAS2 OGN OMD OTUD1 P2RY2 PCLAF PCNT PHLDA1 PIK3R1 PIK3R5 PITX2 PLCE1 PLEKHF1 PPP2R2B PRELP PTH1R PYHIN1 RAD9A RAF1 RNASE2 RPLP0 RPS4Y1 RSAD2 RUNX2 S100A4 S100A9 SCN5A SELENBP1 SERPINA3 SERPINE1 SERPINE2 SFRP4 SLC31A1 SLC4A1 SMARCA2 SNCA SOD3 SPIN1 SPP1 STAT3 SULF1 SYNPO2L TANC2 TFEB TFRC THBS4 THY1 TIMP2 TK1 TLR3 TLR4 TNF TNNI3 TNNT2 TP53 TP63 TPCN1 TRIM65 TTN TUBA3D UBB UBC UCHL1 UQCRC1 USP9Y VCAM1 VDAC1 VEGFA VSIG4 XAF1 YEATS4

Column: Table1.xlsx-Supplementary_Table_5-name
Genes (730): ABL1 ABL2 ACAA2 ACKR3 ACVR1 ACVR1B ADORA1 ADRA1A ADRB2 AEN AGT AIFM1 AKT1 AMBRA1 ANXA6 APAF1 APPL1 AR ARHGEF2 ARL6IP5 ARMC10 ARRB2 ATF3 ATF4 ATF6 ATG101 ATG13 ATG14 ATG2A ATG2B ATG5 ATG7 ATM ATP13A2 ATP2A3 ATP5IF1 ATP6V0A1 ATP6V0A2 ATP6V0B ATP6V0D1 ATP6V0E1 ATP6V0E2 ATP6V1A ATP6V1B2 ATP6V1C1 ATP6V1D ATP6V1E1 ATP6V1E2 ATP6V1G1 ATP6V1H AUP1 BAD BAG3 BAG5 BAG6 BAK1 BAX BCAP31 BCL10 BCL2 BCL2L1 BCL2L11 BCL2L12 BCL2L2 BCL3 BCLAF1 BDNF BECN1 BID BIRC3 BIRC6 BLOC1S2 BMF BMP4 BMP5 BNIP3 BNIP3L BOK BRCA1 BTK C9orf72 CAAP1 CALCOCO2 CAMKK2 CAPN1 CAPNS1 CASP1 CASP10 CASP2 CASP3 CASP4 CASP8 CASP8AP2 CASP9 CAV1 CCAR2 CD14 CD38 CD44 CD74 CDC37 CDIP1 CDK5 CDKN1A CDKN2D CEBPB CFLAR CHCHD10 CHEK2 CHMP2A CHMP2B CHMP4B CHMP4C CHMP6 CHMP7 CIB1 CIDEB CISD2 CLEC16A CLU COA8 CPTP CRADD CREB3 CREB3L1 CRYAB CSNK2A1 CSNK2A2 CTNNA1 CTSA CTSC CTTN CUL1 CUL2 CUL3 CUL4A CUL5 CX3CL1 CXCL12 CYLD CYP1B1 DAB2IP DAP DAP3 DAPK1 DAPK2 DAPK3 DAXX DCN DDIT3 DDIT4 DDRGK1 DDX3X DDX5 DEDD DEDD2 DELE1 DEPDC5 DEPP1 DEPTOR DIABLO DIDO1 DNAJA1 DNAJC10 DNM1L DPF2 DRAM1 DRAM2 DYRK2 EDA2R EEF1A1 EEF1A2 EIF2AK3 EIF2AK4 EIF4G1 EIF4G2 ENO1 EP300 EPHA2 EPM2A ERBB3 ERCC4 ERCC6 ERN1 ERO1A ERP29 EXOC1 EXOC4 EXOC7 EXOC8 EYA1 EYA3 EYA4 FADD FAF1 FAIM FAIM2 FAM162A FAS FASTK FBH1 FBXL2 FBXO7 FBXW7 FEM1B FEZ1 FEZ2 FGFR1 FGFR3 FHIT FIGNL1 FIS1 FLCN FNIP2 FOXK1 FOXK2 FOXO1 FOXO3 FTH1 FTL FXN FYCO1 FYN FZD5 G0S2 GABARAP GAPDH GATA4 GCLM GFAP GGCT GHITM GLUD1 GNAI2 GNAI3 GOLGA2 GPER1 GPR137 GPR137B GPSM1 GPX1 GPX4 GRINA GSDME GSK3A GSK3B GSKIP GSTP1 HAX1 HDAC1 HDAC6 HERC1 HERPUD1 HGF HIC1 HIF1A HINT1 HIP1 HIP1R HIPK1 HIPK2 HMGB1 HMGB2 HMOX1 HNRNPK HRAS HSP90AA1 HSPA1A HSPA1B HSPA8 HSPB1 HSPB8 HTRA2 HTT HUWE1 HYAL2 HYOU1 ICAM1 IFI16 IFI27 IFI27L1 IFI27L2 IFI6 IGF1 IL10RA IL20RA IL33 IL6R INCA1 ING2 ING5 INHBA INHBB ITGA6 ITGAM ITGAV ITM2C ITPR1 ITPRIP IVNS1ABP JAK2 JMY JUN KAT5 KAT8 KDM1A KDM4A KDR KEAP1 KITLG KLHL22 KLHL3 KRT18 KRT8 LAMP1 LAMP2 LAMTOR1 LAMTOR2 LAMTOR3 LAMTOR4 LAMTOR5 LARP1 LEP LEPR LGALS3 LGALS8 LRRK2 LRSAM1 LTBR LY96 LZTS1 MADD MAEL MAP1LC3A MAP1LC3B MAP2K5 MAP3K5 MAP3K7 MAPK3 MAPK7 MAPK8 MAPK8IP1 MAPK9 MAPT MARCHF7 MAZ MCL1 MDM2 MET MFF MFN2 MFSD8 MIF MKNK2 MLH1 MLLT11 MLST8 MNT MOAP1 MPV17L MSH2 MSH6 MSX1 MTCL1 MTDH MTM1 MTMR3 MTMR4 MTMR9 MTOR MUL1 MYBBP1A NACC2 NBN NCK1 NCK2 NDUFS3 NEDD4 NFATC4 NFE2L2 NGF NGFR NKX3-1 NLE1 NME5 NMT1 NOC2L NOD1 NOL3 NONO NOS3 NPC1 NPRL2 NQO1 NR4A2 NRBP2 NUPR1 OPA1 OPTN ORMDL3 OSBPL7 P2RX4 P4HB PAFAH1B2 PAK2 PARK7 PARP1 PARP2 PAWR PDCD10 PDCD5 PDCD6 PDIA3 PDK1 PDK2 PDPK1 PEA15 PELI3 PERP PHB2 PHF23 PHIP PHLDA3 PIAS4 PIDD1 PIH1D1 PIK3C2A PIK3C3 PIK3CA PIK3CB PIK3R1 PIM2 PINK1 PIP4K2A PIP4K2C PJVK PLAGL2 PLAUR PLEKHF1 PLK2 PLK3 PML POLB POLDIP2 PPARD PPIA PPIF PPM1F PPP1CA PPP1R13B PPP1R15A PPP2R1B PPP3CC PPP3R1 PRDX2 PRELID1 PRKAA1 PRKAA2 PRKAB1 PRKAB2 PRKACA PRKAG1 PRKAG2 PRKCA PRKCD PRKD1 PRKDC PRKN PRKRA PRODH PSAP PSEN1 PSMD10 PSME3 PTEN PTGIS PTPMT1 PTPN1 PTPN2 PTPRC PTTG1IP QARS1 QSOX1 RAB3GAP1 RAB3GAP2 RAB7A RAB8A RACK1 RAF1 RALB RASIP1 RB1 RB1CC1 RBCK1 RELA RETREG1 RETREG3 RFFL RHEB RHOT1 RHOT2 RIPK1 RIPK2 RIPK3 RMC1 RNF152 RNF34 RNF41 RNF5 ROCK1 RPL11 RPL26 RPS27L RPS3 RPS6KB1 RPS7 RPTOR RRAGA RRAGB RRAGC RRAGD RRP8 RTL10 RUBCN S100A8 S100A9 SCFD1 SCOC SELENOK SELENOS SENP1 SEPTIN4 SERINC3 SERPINE1 SESN1 SESN2 SESN3 SFPQ SFRP1 SGMS1 SGPL1 SGPP1 SH3BP4 SH3GLB1 SH3RF1 SHISA5 SIAH1 SIAH2 SIRT1 SIRT2 SIVA1 SKIL SLC11A2 SLC25A5 SLC35F6 SLC38A9 SLC3A2 SMAD3 SMCR8 SMG1 SMPD1 SNAI2 SNCA SNRNP70 SNW1 SNX5 SNX6 SOD1 SORT1 SP100 SPTLC1 SPTLC2 SQSTM1 SRC SREBF1 SREBF2 SRPX STAT3 STING1 STK11 STK24 STK25 STK3 STK4 STRADB STUB1 STX4 STYXL1 SUPT5H SVIP SYNPO2 SYVN1 TAB2 TAB3 TAF9B TBC1D14 TBC1D25 TBK1 TCF7L2 TEX264 TFDP1 TFDP2 TFEB TFPT TGFB1 TGFB2 TGFBR1 THBS1 TICAM1 TIGAR TIMM50 TIMP3 TLK2 TLR3 TLR4 TM2D1 TMBIM1 TMBIM6 TMC8 TMEM109 TMEM117 TMEM14A TMEM150A TMEM150C TMEM161A TMEM39A TMEM39B TMEM59 TNFAIP3 TNFRSF10A TNFRSF10B TNFRSF12A TNFRSF1A TNFRSF1B TNFRSF25 TNFSF10 TNFSF12 TOMM7 TOPORS TP53 TP53BP2 TP53INP1 TP53INP2 TPCN1 TPCN2 TPD52L1 TPT1 TRADD TRAF1 TRAF2 TRAF7 TRAP1 TRIAP1 TRIM13 TRIM14 TRIM21 TRIM22 TRIM27 TRIM32 TRIM38 TRIM39 TRIM5 TRIM65 TRIM68 TRIM8 TSC1 TSC2 TSPO TXNDC12 TYROBP UACA UBA5 UBB UBE2K UBE4B UBQLN1 UBQLN2 UBQLN4 UCHL1 UFC1 UFL1 UFM1 ULK1 UNC5B URI1 USP10 USP13 USP28 USP30 USP33 USP36 USP47 UVRAG VDAC1 VDAC2 VPS13C VPS13D VPS26A VPS26B VPS35 WAC WASHC1 WDFY3 WDR24 WDR35 WDR41 WDR6 WDR81 WIPI2 WWOX XBP1 XIAP YAP1 YBX3 YWHAB YWHAE YWHAG YWHAH YWHAQ YWHAZ ZC3H12A ZC3HC1 ZDHHC3 ZEB1 ZKSCAN3 ZMPSTE24 ZMYND11 ZNF205 ZNF385A ZNF622

Column: Table1.xlsx-Supplementary_Table_6-GSE5406
Genes (15): ATF4 CALCOCO2 CLU CXCL12 ENO1 EXOC7 HMGB2 IVNS1ABP JAK2 OPTN PPP1R15A STAT3 TPCN1 UBB VPS13D
